Source: Rummagene, which extracts columns of genes from supplementary tables. Genes are given as human symbols even where the study used another organism, and not in the table's order.

Genes (19): ALOX5AP, CCL2, TGFB1, CYSLTR2, FPR2, LTC4S, PTGES, HPGD, LTA4H, PTGES2, EPHX1, ALOX5, PTGS2, CCR2, LTB4R, PTGS1, ALOX15, ACTB, CYSLTR1
Column: gutjnl-74-4-s018.pdf-0-Gene_Name

Paper: PMC11885055
